Paper: PMC11186791
Source: Rummagene, which extracts columns of genes from supplementary tables. Genes are given as human symbols even where the study used another organism, and not in the table's order.

Column: 41591_2024_2960_MOESM1_ESM.pdf-24-P
Genes (7): APOBR, IL27, NPIPB6, NPIPB8, SH2B1, SULT1A1, SULT1A2

Column: 41591_2024_2960_MOESM1_ESM.pdf-25-Unnamed_0; 41591_2024_2960_MOESM1_ESM.pdf-25-Unnamed_1
Genes (25): ALDOA, APOBR, APOL3, ASCL2, ASPHD1, ATP2A1, ATXN2L, BIVM, BTN3A3, C14orf132, C1QB, CALHM6, CD19, CD38, CDIPT, CFAP119, CLN3, COCH, DAAM1, DDB2, DYNLT1, EIF3C, EIF3CL, SGF29, TLCD3B

Column: 41591_2024_2960_MOESM1_ESM.pdf-25-Unnamed_2
Genes (6): APOBR, ATXN2L, CLN3, EIF3C, EIF3CL, SGF29

Column: 41591_2024_2960_MOESM1_ESM.pdf-25-Unnamed_3
Genes (8): APOBR, ATP2A1, ATXN2L, CD19, CLN3, EIF3C, EIF3CL, SGF29

Column: 41591_2024_2960_MOESM1_ESM.pdf-25-Unnamed_4
Genes (19): APOBR, APOL3, ASCL2, ATP2A1, ATXN2L, BIVM, BTN3A3, C14orf132, C1QB, CALHM6, CD38, CLN3, COCH, DAAM1, DDB2, DYNLT1, EIF3C, EIF3CL, SGF29

Column: 41591_2024_2960_MOESM1_ESM.pdf-25-Unnamed_5
Genes (9): ALDOA, ASPHD1, ATP2A1, ATXN2L, CD19, CDIPT, CFAP119, SGF29, TLCD3B

Column: 41591_2024_2960_MOESM1_ESM.pdf-26-GBP1; 41591_2024_2960_MOESM1_ESM.pdf-26-ENSG00000117228
Genes (31): GBP2, GCH1, GPBAR1, GSDMD, HAPLN3, HIRIP3, HKDC1, IL15, IL15RA, IL27, INO80E, JAK2, KIF22, LAP3, LAT, LGALS3BP, MAF, MAZ, MOV10, MT2A, MUC1, MYL11, MYOF, N4BP2L1, NFATC2IP, NLRC5, NPIPB6, NPIPB7, NPIPB8, NPIPB9, NUPR1

Column: 41591_2024_2960_MOESM1_ESM.pdf-26-Unnamed_0
Genes (6): IL27, NPIPB6, NPIPB7, NPIPB8, NPIPB9, NUPR1

Column: 41591_2024_2960_MOESM1_ESM.pdf-26-Unnamed_1
Genes (7): IL27, NFATC2IP, NPIPB6, NPIPB7, NPIPB8, NPIPB9, NUPR1

Column: 41591_2024_2960_MOESM1_ESM.pdf-26-ENSG00000117228_1
Genes (26): GBP2, GCH1, GPBAR1, GSDMD, HAPLN3, HKDC1, IL15, IL15RA, IL27, JAK2, LAP3, LAT, LGALS3BP, MAF, MOV10, MT2A, MUC1, MYOF, N4BP2L1, NFATC2IP, NLRC5, NPIPB6, NPIPB7, NPIPB8, NPIPB9, NUPR1

Column: 41591_2024_2960_MOESM1_ESM.pdf-26-Unnamed_2
Genes (8): HIRIP3, INO80E, KIF22, LAT, MAZ, MYL11, NFATC2IP, NUPR1

Column: 41591_2024_2960_MOESM1_ESM.pdf-28-SEPHS2; 41591_2024_2960_MOESM1_ESM.pdf-28-ENSG00000179918
Genes (25): SEPTIN1, SEZ6L2, SH2B1, SMCO4, SNX10, SPNS1, STAT1, STAT5A, SULT1A1, SULT1A2, SULT1A4, SYNE2, TAOK2, TBC1D10B, TTC32, TUFM, UBE2L6, VAMP5, VCPIP1, WARS1, WNT7A, XPO6, ZNF629, ZNF771, ZNF800

Column: 41591_2024_2960_MOESM1_ESM.pdf-28-Unnamed_2
Genes (19): SH2B1, SMCO4, SNX10, SPNS1, STAT1, STAT5A, SULT1A1, SULT1A2, SULT1A4, SYNE2, TTC32, TUFM, UBE2L6, VAMP5, VCPIP1, WARS1, WNT7A, XPO6, ZNF800

Column: 41591_2024_2960_MOESM1_ESM.pdf-28-ENSG00000179918_1
Genes (9): SEPTIN1, SEZ6L2, SPNS1, SULT1A1, TAOK2, TBC1D10B, XPO6, ZNF629, ZNF771
